Source: Rummagene, which extracts columns of genes from supplementary tables. Genes are given as human symbols even where the study used another organism, and not in the table's order.

Genes (5): BCL2, GAPDH, IL6, IRAK1, MMP3
Column: bsr-39-bsr20190700.nxml--Primers
Caption: was performed on ABI 7500 (Applied Biosystems, Foster City, CA, U.S.A.) using specific primers (**Table 1**)  The sequences of specific primers used in qRT-PCRmiR-142-3pU6IL-6Bcl-2BaxBadMMP-3IRAK1GAPDH

Paper: PMC6614573
